Gene lists read by software from the paper's tables and supplementary files (Rummagene). Names were converted to human gene symbols, whatever the organism studied; row order is not kept.

Genes (5): C2, C5, C6, C3, C4A
Column: GCB-31-e70068-s001.docx-2-SC

Paper: PMC11826973
